Gene lists read by software from the paper's tables and supplementary files (Rummagene). Names were converted to human gene symbols, whatever the organism studied; row order is not kept.

Genes (49): EDNRB, OPRL1, ADGRL4, LTB4R, CELSR2, S1PR3, LGR4, ADGRG1, CCRL2, ADGRL1, F2R, GPR157, OR1F1, SMO, FZD8, FZD5, GABBR1, ADORA1, GPR176, GPR4, ADGRG6, GPRC5B, GPR146, PTGER4, HTR1D, GPR161, SSTR1, FZD1, GPR162, GABBR2, ACKR4, HRH1, FZD4, ADGRA2, FZD6, HTR1B, GPRC5A, FZD2, CXCR4, ACKR3, F2RL1, S1PR1, OPN3, ADGRF5, ADGRA3, ADORA2B, LPAR6, GPR143, GPR173
Column: pnas.2407130121.sapp.pdf-0-CALCRL

Genes (48): ADGRF3, PTAFR, CELSR1, GPR19, HCRTR1, CCR10, ACKR1, MC1R, FZD3, GPR150, GPR17, ADRA2A, F2RL3, GPR3, S1PR4, MCHR1, GPR37, OXTR, FZD9, GPR75, GPR160, GPR85, EDNRA, PTGFR, GPR68, LTB4R2, TBXA2R, LPAR1, C5AR2, S1PR2, TAS2R14, P2RY1, NTSR1, F2RL2, HTR2B, P2RY11, CELSR3, P2RY2, OPN1SW, SSTR5, PTGIR, VIPR1, ADGRB2, ADORA2A, GPER1, ADRB2, ADRA1D, GPR135
Column: pnas.2407130121.sapp.pdf-0-GPR153

Genes (48): OR11H7, ADGRG2, P2RY6, GPR88, GPR82, LGR6, TAS2R31, GPR61, LPAR4, GALR2, HCAR2, APLNR, PTGER1, C3AR1, GPR62, NPBWR1, GRM8, GPBAR1, SUCNR1, TAS2R19, GHRHR, CCR7, TAS1R3, TACR2, TAS2R20, SCTR, TAS2R5, HCAR1, OR1L8, CXCR6, LPAR5, C5AR1, GRM3, GPR35, ADRB1, DRD4, OPRD1, GPRC5D, PTH1R, TAS2R4, FZD7, VN1R1, PTGDR2, ADORA3, OR2AG2, AVPR2, ADCYAP1R1, GPR156
Column: pnas.2407130121.sapp.pdf-0-CMKLR1

Genes (55): OR51E2, OR4D6, ADGRF4, GRPR, HTR4, BDKRB2, GPR22, OR51I2, OR2D2, ADRA2B, CMKLR2, TAS2R43, P2RY4, OR4K2, RHO, TAS2R3, LGR5, ACKR2, GPR52, GPR37L1, GPR45, RXFP4, RRH, CXCR2, OR10AD1, OR8D1, GRM7, OR3A1, TAS2R30, ADRA1B, OR51E1, ADGRG3, MAS1, SSTR3, TAS2R10, SSTR2, DRD2, OR4E1, OR8K1, ADRA2C, GPR183, NMBR, GALR1, ACKR5, S1PR5, OR1B1, OR11H4, CRHR2, NMUR1, OR51B5, CHRM5, OR51B4, OXER1, GPR132, TAS2R46
Column: pnas.2407130121.sapp.pdf-1-GRM1

Genes (47): GPR31, GPR101, FFAR4, CNR1, ADGRG5, CXCR3, CHRM4, GPR32, GPRC6A, GPR84, FPR2, CCR5, CHRM1, CX3CR1, GPR6, GPR27, ADGRL3, GPR39, GPR20, GPR34, GPR142, CCR4, GPR151, GPR158, GPR18, FZD10, DRD1, ADGRF1, ADGRG7, CCKBR, BDKRB1, GRM5, GPR78, ADGRD1, GALR3, CCKAR, GPR149, GPR65, GPRC5C, CALCR, ADGRE2, CNR2, ADGRG4, CYSLTR2, AGTR1, GPR87, GRM2
Column: pnas.2407130121.sapp.pdf-1-ADGRA1

Genes (46): OPN5, OR10A4, OR1E2, OR1N1, OR2M7, LPAR3, MRGPRF, OR1J1, OR2L2, OPN1LW, NPY2R, OR13J1, OR1N2, OR1J4, HTR1F, OR2AE1, OR10A5, OR2A7, OR2AG1, OR2T35, OR2C3, HRH3, HTR2C, OR10X1, OR2C1, OR1E1, OPRM1, MLNR, OR1Q1, OR13F1, KISS1R, LHCGR, OR2L13, OR1J2, MAS1, OR13C5, OR2H2, OR2V1, OR2I1, OR10J1, MRGPRX3, NPFFR2, MRGPRX2, OR2B2, NPY1R, HTR6
Column: pnas.2407130121.sapp.pdf-1-HCAR3

Genes (27): PTGER2, OR7D2, PTGER3, OR52W1, RXFP1, VN1R3, TACR3, PROKR1, OR5K2, OR6A2, TAS2R42, QRFPR, TAS2R50, TAS2R13, TSHR, TAS2R9, OR52N4, OR5B21, OR56B2, XCR1, OR7A5, OR8S1, TAS1R1, TAS1R2, OR52P1, TACR1, OR6M1
Column: pnas.2407130121.sapp.pdf-2-OR52I1

Paper: PMC11474063
